Gene lists read by software from the paper's tables and supplementary files (Rummagene). Names were converted to human gene symbols, whatever the organism studied; row order is not kept.

Genes (17): COL4A3, E2F7, CLPS, HMGB2, SERPINB2, MDH2, MMP14, ADA, ARSB, DEPDC1B, TYRP1, SMARCD3, CTSV, OLFML2B, HMGA2, LAMC2, FASN
Column: elife-86032-supp1.xlsx-Supplementary_file_1a-Unnamed_87

Genes (18): LRIG1, KCNS3, ENTPD4, WRN, COL4A4, DCN, NDUFB11, LASP1, TTPA, MYF5, OXCT1, PRR11, PLAUR, RPL28, HNRNPAB, CRADD, GNPDA1, TMEM158
Column: elife-86032-supp1.xlsx-Supplementary_file_1a-Unnamed_88

Genes (18): POLL, CDK1, ELANE, GNB2, RGS16, WWTR1, ADHFE1, SLC27A5, NUP155, ENTPD6, HPN, LY6D, MYF6, RPL19, LGALS3, PARP6, NUCKS1, COL4A5
Column: elife-86032-supp1.xlsx-Supplementary_file_1a-Unnamed_89

Genes (18): PSMD3, PPP2CA, COL4A6, MYH9, NDUFB9, LOX, ELN, STARD7, GCHFR, HTR2B, GREM1, UBB, LYZ, SDC4, GNG12, NUP37, ENTPD7, ALKBH3
Column: elife-86032-supp1.xlsx-Supplementary_file_1a-Unnamed_90

Genes (17): COL5A1, ASPA, UBE2T, ADCY5, FBN1, SLC5A6, SURF1, SLC1A2, SLCO1A2, TRIAP1, MYO7A, LOXL2, UCKL1, IL17RD, PFKFB4, DDB1, NOX4
Column: elife-86032-supp1.xlsx-Supplementary_file_1a-Unnamed_91

Genes (18): RAD9A, FSCN1, HYAL1, GNG5, PSMD11, FBN2, NCOA1, DLAT, ORC6, MACC1, IL1B, RBP4, MBOAT1, TXNRD1, POLR2G, CLEC4A, MYOD1, COL5A2
Column: elife-86032-supp1.xlsx-Supplementary_file_1a-Unnamed_92

Genes (18): KAT5, FBN3, MYOG, STAT5A, ADCY6, GBE1, MCAM, COL5A3, IL6, COPZ2, CENPM, FEN1, HADHA, RPL34, MESP1, NDUFC2, NUDT16, AOX1
Column: elife-86032-supp1.xlsx-Supplementary_file_1a-Unnamed_93

Genes (18): ISL1, PNP, VRK1, UBE2V2, MDM2, PLK3, GNG7, CSPG5, TNFAIP2, FN1, NFATC2, ME3, IDH1, AADAT, ASPN, AKR1B1, COL6A1, MESP2
Column: elife-86032-supp1.xlsx-Supplementary_file_1a-Unnamed_94

Genes (18): SEPSECS, BTG2, PARP9, ABCC5, COL6A2, CDC25B, NFIB, NUBPL, METTL3, CPNE3, FURIN, TALDO1, CEMIP, MGMT, APRT, MET, JAG1, ATR
Column: elife-86032-supp1.xlsx-Supplementary_file_1a-Unnamed_95

Genes (18): POLH, SLC25A12, KBTBD8, MIF, NT5M, PARP16, SFN, PDHX, CRISPLD2, KCNG2, DDHD2, ATP5F1A, SACK1D, COL6A3, HSPG2, MLLT10, FOSL1, NTRK1
Column: elife-86032-supp1.xlsx-Supplementary_file_1a-Unnamed_96

Genes (18): PDK1, SDC1, SNN, AKAP5, MME, HTRA1, NTRK2, COL6A5, KITLG, PPCDC, EXO1, ASF1B, HIC1, HSD17B2, MKI67, NME1, RPS13, TUBB6
Column: elife-86032-supp1.xlsx-Supplementary_file_1a-Unnamed_97

Genes (18): KLHL12, MYB, PLPP3, PSMD9, ADIPOQ, GALE, SLC25A27, PRKG2, PAFAH1B1, COL6A6, LIG4, ACOX3, MME, KLK2, ADSL, LRRC15, PIDD1, GRPEL1
Column: elife-86032-supp1.xlsx-Supplementary_file_1a-Unnamed_98

Genes (18): PLCB1, MYC, KLK7, RFC5, LAMA5, ATP5MC3, PAX2, UBE2N, NME2, TNFSF9, MTMR2, MMAB, COL7A1, ATR, DAO, SLC2A1, MMP1, TUBB
Column: elife-86032-supp1.xlsx-Supplementary_file_1a-Unnamed_99

Genes (17): COL8A1, MMP11, PF4, HSD17B14, ATP5PF, SRSF3, B4GALT2, AKT1, ADRA2C, KLKB1, IER3, NPM1, LDLRAD4, POLD4, NUDT18, NANOG, SLC6A12
Column: elife-86032-supp1.xlsx-Supplementary_file_1a-Unnamed_100

Genes (16): ERCC4, CNOT10, ACHE, NCAM1, PITX2, LAMA3, HSPG2, COL8A2, SERINC1, GNG2, SLC16A1, SLC28A2, MMP13, LEF1, MND1, AKR1A1
Column: elife-86032-supp1.xlsx-Supplementary_file_1a-Unnamed_101

Genes (16): POLE, MMP14, LOXL2, TRIP10, NDUFAF6, CHEK2, B4GALT6, LAMA5, NEK5, ZWINT, RPS12, PGS1, COL9A1, KCNJ11, ALDH1L1, PLS3
Column: elife-86032-supp1.xlsx-Supplementary_file_1a-Unnamed_102

Genes (16): LPCAT2, UQCRB, MMP2, COL9A2, MMUT, AGXT2, PRKAR1B, PPP1R3C, TUBG1, LAMB1, POU4F3, TOP3A, LITAF, FOXO4, LOXL3, NELL2
Column: elife-86032-supp1.xlsx-Supplementary_file_1a-Unnamed_103

Genes (16): CACNA1E, RARS1, LAMB3, NDUFS2, UBE2N, MUC1, GPC3, CRLS1, NAMPT, PPARG, ENOSF1, LRP6, MMP3, COL9A3, GOT1, NFE2
Column: elife-86032-supp1.xlsx-Supplementary_file_1a-Unnamed_104

Genes (16): FANCB, LRP12, COLGALT1, NFIA, RAN, ATP5MC1, MMP7, KIF1B, MAD2L2, MAPK3, HGD, NUP43, LAMC1, BRCC3, AGPAT1, SPTLC1
Column: elife-86032-supp1.xlsx-Supplementary_file_1a-Unnamed_105

Genes (16): MAPK1, LAMC2, VAMP2, MMP9, RFC3, NDUFV3, RAD51B, RPL24, CERS4, MAP2K1, BLM, B4GALT4, NAPRT, DENND5A, COLGALT2, NFIB
Column: elife-86032-supp1.xlsx-Supplementary_file_1a-Unnamed_106

Genes (16): GNG10, MAPK3, MSN, TFDP1, PM20D1, E2F5, NKX2-5, MMP1, FMOD, PSMD14, PITPNM2, COMP, FANCF, PROX1, ICOSLG, PDSS1
Column: elife-86032-supp1.xlsx-Supplementary_file_1a-Unnamed_107

Genes (16): MST1R, MDM4, CRTAP, GSTO1, PPP1R15A, MMP10, AKIRIN2, RPS15, NODAL, MCRIP1, INS, PDHA2, RAD51D, HS3ST2, OSBPL8, PSEN1
Column: elife-86032-supp1.xlsx-Supplementary_file_1a-Unnamed_108

Genes (16): MMP11, FANCA, TROAP, MARCKS, CTRB1, PITPNM3, PTGER4, CNOT7, MTA1, MDK, MAFF, SUCLG1, GLS, CHST3, NT5E, AASDHPPT
Column: elife-86032-supp1.xlsx-Supplementary_file_1a-Unnamed_109

Genes (16): ACACA, MMP12, COX18, CTRB2, PTGS1, PTN, FANCM, OLFM4, BORA, MEF2C, PFKFB2, E2F4, TPO, PTS, MTDH, HIPK2
Column: elife-86032-supp1.xlsx-Supplementary_file_1a-Unnamed_110

Genes (14): H2AX, OPHN1, NDUFAF2, PTPN11, UBA52, G0S2, CTSB, ODC1, MUC1, CHPF, PIF1, CRAT, MMAA, MMP13
Column: elife-86032-supp1.xlsx-Supplementary_file_1a-Unnamed_111

Genes (14): SLC25A12, MMP14, ORC6, SDC4, ALKBH2, CTSD, PTPRZ1, FANCI, PARP8, PRKDC, MYC, DRAM1, NDUFS4, ACOT7
Column: elife-86032-supp1.xlsx-Supplementary_file_1a-Unnamed_112

Genes (13): LYAR, PABPC1, NADK2, CTSG, SCD, RAC1, TSLP, PCK1, NEDD9, MMP15, UQCRQ, HMGB1, DARS1
Column: elife-86032-supp1.xlsx-Supplementary_file_1a-Unnamed_113

Genes (13): PAX6, RNF144B, XRCC6, PANK1, RAG1, MMP16, SLC35B3, CTSK, HSD3B7, COX6C, KYNU, NOTCH1, CDCA5
Column: elife-86032-supp1.xlsx-Supplementary_file_1a-Unnamed_114

Genes (12): RPL22, POU5F1, PDP1, RB1, CTSL, ENPP3, TECR, MMP17, NTRK2, XRCC2, DSN1, NUP153
Column: elife-86032-supp1.xlsx-Supplementary_file_1a-Unnamed_115

Genes (12): NMNAT2, PCNA, NDUFB6, CTSS, RELB, PROM1, SRM, MMP19, CCNF, BLM, MED15, GOT2
Column: elife-86032-supp1.xlsx-Supplementary_file_1a-Unnamed_116

Genes (12): CTH, CDC25A, RXRA, PDGFRA, HS3ST3B1, CTSV, GGT5, LRP8, PTK7, GTF2H4, ATP5F1C, MMP2
Column: elife-86032-supp1.xlsx-Supplementary_file_1a-Unnamed_117

Genes (12): NUP85, GGT1, PANK4, PDPN, FANCG, AGMAT, DAG1, PTMA, MMP20, CCL19, SAP30, NDUFB8
Column: elife-86032-supp1.xlsx-Supplementary_file_1a-Unnamed_118

Genes (12): MMP24, CDCA7L, UBA52, PTPRC, COX11, PIK3CA, DCN, ST3GAL3, APOA2, SHOX2, SLC25A1, MTR
Column: elife-86032-supp1.xlsx-Supplementary_file_1a-Unnamed_119

Genes (13): PRKDC, MMP25, MSX1, PTPRG, KMO, PLA2G3, NUP214, INTS8, PKM, HLCS, DDR1, IDH3A, SNAI1
Column: elife-86032-supp1.xlsx-Supplementary_file_1a-Unnamed_120

Genes (13): PLAU, DDR2, LDHC, RPS25, CYP2D6, OMD, PTPRO, MCM7, SOD1, MMP3, PDXK, MTOR, GTF2H5
Column: elife-86032-supp1.xlsx-Supplementary_file_1a-Unnamed_121

Genes (12): NKX2-1, PTPRS, ARG1, SBF1, IDUA, DMD, SOX4, PLAUR, CHAF1A, LDHAL6A, FLAD1, MMP7
Column: elife-86032-supp1.xlsx-Supplementary_file_1a-Unnamed_122

Genes (12): PTPRZ1, NCAN, CHKB, NOG, POSTN, CTRC, ATP5MG, DLST, DMP1, MMP8, PBK, SOX10
Column: elife-86032-supp1.xlsx-Supplementary_file_1a-Unnamed_123

Genes (12): SDC3, DTYMK, PGLS, NOLC1, DSPP, PRKCI, MMP9, SOX11, ALDH6A1, NDUFV1, QPCTL, MCAT
Column: elife-86032-supp1.xlsx-Supplementary_file_1a-Unnamed_124

Genes (12): PROM1, NCSTN, DST, APEX2, NOTCH1, ATP5PD, ARSA, NAXE, SP3, GOT1, FUT5, RAB42
Column: elife-86032-supp1.xlsx-Supplementary_file_1a-Unnamed_125

Genes (11): NID1, EFEMP1, SPI1, FBP2, KIF5B, PSCA, MTHFD2L, PDHB, NOTCH4, TSPO, SLC25A2
Column: elife-86032-supp1.xlsx-Supplementary_file_1a-Unnamed_126

Genes (12): NRG1, OPTC, MTMR3, SLC35D2, PLB1, NDUFS5, SRF, EFEMP2, PTGS2, SHCBP1, LIAS, RBM6
Column: elife-86032-supp1.xlsx-Supplementary_file_1a-Unnamed_127

Genes (12): PHYKPL, RPL21, ELANE, ATP5ME, NMNAT3, PTHLH, NRP1, ZWILCH, G6PC1, RGMB, STAT5B, PNPLA5
Column: elife-86032-supp1.xlsx-Supplementary_file_1a-Unnamed_128

Genes (12): MOCS2, RNF43, ELN, STK11, PNPLA3, NRP2, PTK2, RPL5, PLG, CHSY1, KPNA2, UQCRFS1
Column: elife-86032-supp1.xlsx-Supplementary_file_1a-Unnamed_129

Genes (12): NDUFA3, PDSS2, H2AX, RUNX1, SARDH, PTP4A3, SYK, SLC25A17, NRTN, EMILIN1, NUP210, PRSS1
Column: elife-86032-supp1.xlsx-Supplementary_file_1a-Unnamed_130

Genes (12): DBH, PTTG1, TAL1, OLFM1, H1-0, PRSS2, SET, BCAN, NOS3, TMEM126B, EP300, EMILIN2
Column: elife-86032-supp1.xlsx-Supplementary_file_1a-Unnamed_131

Genes (12): LYVE1, SLC25A32, PXN, PSEN1, ETFDH, OSR1, CERK, TGFB2, SLC12A2, AMD1, EMILIN3, TUBB
Column: elife-86032-supp1.xlsx-Supplementary_file_1a-Unnamed_132

Genes (12): SLC37A2, TGFBR2, SCUBE1, H4C3, OVOL2, ABHD4, LDHAL6B, MTRR, RAB25, F11R, FOLR2, SMAD2
Column: elife-86032-supp1.xlsx-Supplementary_file_1a-Unnamed_133

Genes (12): THRA, SCUBE3, AMN, PAX2, PRC1, GNS, RAC1, SMOC2, RPS10, DDHD1, CYCS, FBLN1
Column: elife-86032-supp1.xlsx-Supplementary_file_1a-Unnamed_134

Genes (12): RELA, SPOCK3, PBLD, CHST5, CYB5A, BSG, FBLN2, GNMT, SPTLC2, CENPW, SOX1, NKX2-1
Column: elife-86032-supp1.xlsx-Supplementary_file_1a-Unnamed_135

Genes (12): SUCLG2, RHOC, STAB2, SPP1, TRAF6, PDCD4, SOX11, NNMT, FBLN5, LGMN, MRPS18B, EEF1E1
Column: elife-86032-supp1.xlsx-Supplementary_file_1a-Unnamed_136

Genes (12): FBN1, PDCD6, TIMP1, ROCK1, TSC1, CHST12, SOX17, GOT2, SLC10A1, PDP2, COQ7, MZT1
Column: elife-86032-supp1.xlsx-Supplementary_file_1a-Unnamed_137

Genes (12): VEGFA, S100A4, FBN2, UQCRH, RPL23, CPNE6, VKORC1, PDPN, TIMP2, SOX2, KIFC1, NUP42
Column: elife-86032-supp1.xlsx-Supplementary_file_1a-Unnamed_138

Genes (12): SEC23A, HS6ST1, CD320, FBN3, PSMF1, WNT7A, SATB1, TLL1, NDUFA11, SOX3, PEF1, KIF22
Column: elife-86032-supp1.xlsx-Supplementary_file_1a-Unnamed_139

Genes (11): UCP3, TLL2, SDCBP, PSMB2, FGA, TRIB3, WNT8A, LMBRD1, PHACTR4, ALDOB, SOX4
Column: elife-86032-supp1.xlsx-Supplementary_file_1a-Unnamed_140

Genes (11): SOX9, PHLDB1, WNT11, PPP2R1B, UCP2, FGB, TMPRSS6, CSNK2A1, MMADHC, SELE, ASL
Column: elife-86032-supp1.xlsx-Supplementary_file_1a-Unnamed_141

Genes (11): SPDYE1, TPSAB1, PHLDB2, CDS2, ECHS1, WT1, KHK, CTRB1, SELP, COX8A, FGF2
Column: elife-86032-supp1.xlsx-Supplementary_file_1a-Unnamed_142

Genes (10): SPDYE5, SLC2A1, FGG, GLCE, ACAD9, SEM1, ACOT8, CTRB2, ZAP70, PHOX2B
Column: elife-86032-supp1.xlsx-Supplementary_file_1a-Unnamed_143

Genes (10): NDUFAF3, VAPA, EOMES, FMOD, MPST, SNAI1, SPHKAP, PITX2, SDC2, NDST4
Column: elife-86032-supp1.xlsx-Supplementary_file_1a-Unnamed_144

Genes (10): TST, SNAI2, NUP54, LPIN2, FN1, POFUT2, FASN, SRGAP2C, SEMA7A, NDUFV2
Column: elife-86032-supp1.xlsx-Supplementary_file_1a-Unnamed_145

Genes (10): STMN1, BTD, FURIN, PPP2CA, STS, TNFSF11, PAPSS1, COX14, IVD, SNCG
Column: elife-86032-supp1.xlsx-Supplementary_file_1a-Unnamed_146

Genes (10): TBL1X, GDF5, PSMA1, SLC23A1, LUM, SOX4, STMN2, PTEN, TP63, COX5A
Column: elife-86032-supp1.xlsx-Supplementary_file_1a-Unnamed_147

Genes (10): TNFSF9, TAL1, HAPLN1, KERA, SPARC, CYC1, GPHN, BBOX1, RADIL, ABCD1
Column: elife-86032-supp1.xlsx-Supplementary_file_1a-Unnamed_148

Genes (10): BMX, HSPG2, RANBP3L, FADD, FAHD1, TPH1, NUP58, NADSYN1, SPP1, TATDN3
Column: elife-86032-supp1.xlsx-Supplementary_file_1a-Unnamed_149

Genes (10): MTMR8, SORD, CDO1, TCF12, SLC22A13, HTRA1, D2HGDH, SRC, RBPJ, NRP1
Column: elife-86032-supp1.xlsx-Supplementary_file_1a-Unnamed_150

Genes (9): MAN2C1, TCF4, RDH10, COQ2, STAT3, PROM1, IBSP, AANAT, IDH2
Column: elife-86032-supp1.xlsx-Supplementary_file_1a-Unnamed_151

Genes (10): STMN1, RET, NDUFB1, NHERF1, PARP14, ICAM1, RPS4Y1, PCYT1B, GALNS, CRIPTO
Column: elife-86032-supp1.xlsx-Supplementary_file_1a-Unnamed_152

Genes (10): ATG5, PC, TFDP2, RFLNB, TERT, G6PC3, GLA, UQCR10, ICAM2, GAMT
Column: elife-86032-supp1.xlsx-Supplementary_file_1a-Unnamed_153

Genes (10): TFRC, NMNAT1, ICAM3, TGFBI, RGCC, SLC4A7, NDUFA12, GDPD3, PFKL, SAT1
Column: elife-86032-supp1.xlsx-Supplementary_file_1a-Unnamed_154

Genes (10): THY1, VAC14, MAML1, ICAM4, PGD, SLC19A1, TMEM186, TGM2, RPL36, RTN4
Column: elife-86032-supp1.xlsx-Supplementary_file_1a-Unnamed_155

Genes (10): SMPD3, ICAM5, TIPE1, S100A4, ASS1, ZEB2, PCCA, TIMP1, NDUFA6, HSPG2
Column: elife-86032-supp1.xlsx-Supplementary_file_1a-Unnamed_156

Genes (10): TSPAN2, ITGA1, SDCBP, LPL, NDUFA13, SLC6A8, TMPRSS4, TOX3, PRKACB, PLA2G15
Column: elife-86032-supp1.xlsx-Supplementary_file_1a-Unnamed_157

Genes (10): TNFSF11, PNLIP, FA2H, RXRA, PKLR, SEC24B, IDO1, TRA2A, SDHAF2, ITGA10
Column: elife-86032-supp1.xlsx-Supplementary_file_1a-Unnamed_158

Genes (10): RPS27A, SHMT1, TYMP, SEMA3A, TSPAN6, MLYCD, BATF, ITGA11, COXFA4, PSME3
Column: elife-86032-supp1.xlsx-Supplementary_file_1a-Unnamed_159

Genes (10): ITGA2, ZBTB1, SLC26A1, UGT8, SEMA3B, MT-ND6, RPL27, ABCC1, MTHFR, VCAN
Column: elife-86032-supp1.xlsx-Supplementary_file_1a-Unnamed_160

Genes (9): ITGA2B, PARP10, UBE2I, MDH2, MT-CO2, VEGFA, KDM1A, CKMT2, SEMA3C
Column: elife-86032-supp1.xlsx-Supplementary_file_1a-Unnamed_161

Genes (10): VEGFC, ITGA3, MT-CYB, SEMA3D, KDM6B, PDHA1, CHST7, DHFR2, ZBTB8A, CDIPT
Column: elife-86032-supp1.xlsx-Supplementary_file_1a-Unnamed_162

Genes (10): PRPS1, MCCC2, VEGFD, SEMA3E, ACSBG1, MT-ND2, ZNF793, GPC5, ITGA4, HEY2
Column: elife-86032-supp1.xlsx-Supplementary_file_1a-Unnamed_163

Genes (10): ITGA5, SCRIB, SLC6A11, DECR1, MT-ND5, VIM, CYP8B1, GPC3, ABCG2, SEMA3F
Column: elife-86032-supp1.xlsx-Supplementary_file_1a-Unnamed_164

Genes (10): CSGALNACT1, SHMT2, SCLY, MT-CO1, SQLE, ITGA6, TENM4, ALDH1A1, WASF3, SEMA3G
Column: elife-86032-supp1.xlsx-Supplementary_file_1a-Unnamed_165

Genes (10): GPC6, SEMA4A, EEFSEC, TKFC, ALDH1A3, BLOC1S6, MT-ND3, MTMR9, YAP1, ITGA7
Column: elife-86032-supp1.xlsx-Supplementary_file_1a-Unnamed_166

Genes (10): DDC, B3GAT3, ASAH1, MT-ND4, RNLS, SEMA4B, ITGA8, DNER, ZEB1, FOXP1
Column: elife-86032-supp1.xlsx-Supplementary_file_1a-Unnamed_167

Genes (10): SEMA4C, ZEB2, TCN2, MET, LHB, MT-ND1, ALDOA, BMP10, RIDA, ITGA9
Column: elife-86032-supp1.xlsx-Supplementary_file_1a-Unnamed_168

Genes (8): SERINC3, IL20, MT-ATP6, SEMA4D, SLC52A2, ITGAD, MED25, UBC
Column: elife-86032-supp1.xlsx-Supplementary_file_1a-Unnamed_169

Genes (8): SEMA4F, EXT2, ITGAE, MT-CO3, CDON, DMGDH, AKR1C1, MED26
Column: elife-86032-supp1.xlsx-Supplementary_file_1a-Unnamed_170

Genes (8): PLD3, G6PC2, AGRN, WDPCP, SEMA4G, ITGAL, BHMT2, COX20
Column: elife-86032-supp1.xlsx-Supplementary_file_1a-Unnamed_171

Genes (8): LEF1, SDHD, SEMA5A, ITGAM, PIAS4, LARS1, AKR1C3, PFKM
Column: elife-86032-supp1.xlsx-Supplementary_file_1a-Unnamed_172

Genes (8): RANBP2, VDAC1, ITGAV, TPK1, SEMA5B, TSHB, IL23A, PRKD2
Column: elife-86032-supp1.xlsx-Supplementary_file_1a-Unnamed_173

Genes (8): VKORC1L1, CLIC5, NDUFS3, RPS15A, ITGAX, RPIA, PLIN3, SEMA6A
Column: elife-86032-supp1.xlsx-Supplementary_file_1a-Unnamed_174

Genes (8): SULT2A1, HS2ST1, ITGB1, DLL4, MT-ATP8, SEMA6B, PSAT1, LRP10
Column: elife-86032-supp1.xlsx-Supplementary_file_1a-Unnamed_175

Genes (8): HS3ST3A1, TMEM100, ITGB2, COX19, SDS, PLA2G4C, SEMA6C, BCO2
Column: elife-86032-supp1.xlsx-Supplementary_file_1a-Unnamed_176

Genes (8): CHST9, ATP5MF, ENPP1, ITGB3, PLEKHA4, MCOLN3, CGA, SEMA6D
Column: elife-86032-supp1.xlsx-Supplementary_file_1a-Unnamed_177

Genes (8): ATP5PO, PIK3R2, NUP205, GLS2, AKR1B10, ITGB4, SEMA7A, SOX6
Column: elife-86032-supp1.xlsx-Supplementary_file_1a-Unnamed_178

Genes (8): SLC26A2, AKR1C4, NDUFA7, PIK3CG, MESP1, SERPINB3, GLUL, ITGB5
Column: elife-86032-supp1.xlsx-Supplementary_file_1a-Unnamed_179

Genes (8): PON3, EPRS1, CYP26B1, CALM1, ITGB6, SFRP1, SCO2, FUT6
Column: elife-86032-supp1.xlsx-Supplementary_file_1a-Unnamed_180

Genes (7): APOM, ITGB7, PSMB7, FAM20C, SFRP2, PON2, HK1
Column: elife-86032-supp1.xlsx-Supplementary_file_1a-Unnamed_181

Genes (7): PRSS1, RPL35, CAV1, ITGB8, OVOL2, PHKG2, SHH
Column: elife-86032-supp1.xlsx-Supplementary_file_1a-Unnamed_182

Genes (7): JAM2, PLEKHA8, GPC2, SAV1, SIX2, B3GNT7, GRHPR
Column: elife-86032-supp1.xlsx-Supplementary_file_1a-Unnamed_183

Genes (7): SMAD2, JAM3, SEMA4A, MOGAT3, RPS6, NAXD, SEC13
Column: elife-86032-supp1.xlsx-Supplementary_file_1a-Unnamed_184

Genes (7): ST3GAL2, BCL11B, DHFR, SMAD3, KDR, SQOR, NRF1
Column: elife-86032-supp1.xlsx-Supplementary_file_1a-Unnamed_185

Genes (7): AHR, NKAP, SLC35B2, SMAD4, APOC2, RPLP1, KLK2
Column: elife-86032-supp1.xlsx-Supplementary_file_1a-Unnamed_186

Genes (7): PRKAG2, SMAD7, KLK7, PDZD7, ACAN, DUOX1, NFS1
Column: elife-86032-supp1.xlsx-Supplementary_file_1a-Unnamed_187

Genes (7): KYAT3, SLC5A8, KLKB1, WNT5B, B4GALT5, SMO, PTGR1
Column: elife-86032-supp1.xlsx-Supplementary_file_1a-Unnamed_188

Genes (7): THTPA, PIP5K1B, SNAI1, DCSTAMP, DBT, LAMA1, PFKFB1
Column: elife-86032-supp1.xlsx-Supplementary_file_1a-Unnamed_189

Genes (7): PTGDS, LAMA2, B4GALT3, RPS24, GDPD5, GPIHBP1, SNAI2
Column: elife-86032-supp1.xlsx-Supplementary_file_1a-Unnamed_190

Genes (7): LAMA3, SOX10, ACACA, PAPSS1, PHYH, ADPGK, SLITRK6
Column: elife-86032-supp1.xlsx-Supplementary_file_1a-Unnamed_191

Genes (6): SOX11, HK2, LAMA4, CUBN, TPH2, MYLK3
Column: elife-86032-supp1.xlsx-Supplementary_file_1a-Unnamed_192

Genes (6): PLEKHA1, SOX8, LAMA5, SLC37A1, AMDHD1, TMC1
Column: elife-86032-supp1.xlsx-Supplementary_file_1a-Unnamed_193

Genes (6): OCSTAMP, SDSL, LAMB1, ACBD5, G6PD, SOX9
Column: elife-86032-supp1.xlsx-Supplementary_file_1a-Unnamed_194

Genes (6): SUOX, LAMB2, ST6GALNAC6, IL31RA, MTMR4, SPRED1
Column: elife-86032-supp1.xlsx-Supplementary_file_1a-Unnamed_195

Genes (6): HK3, LAMB3, KPNB1, SPRED2, IL23R, CSAD
Column: elife-86032-supp1.xlsx-Supplementary_file_1a-Unnamed_196

Genes (6): LAMC1, DUOX2, SPRED3, GDF7, MED13, HS3ST6
Column: elife-86032-supp1.xlsx-Supplementary_file_1a-Unnamed_197

Genes (6): HDC, SDC3, SPRY1, LAMC2, NKX2-3, MED31
Column: elife-86032-supp1.xlsx-Supplementary_file_1a-Unnamed_198

Genes (6): STRC, B3GALT2, SPRY2, GCSH, LAMC3, HSD17B1
Column: elife-86032-supp1.xlsx-Supplementary_file_1a-Unnamed_199

Genes (6): STAT1, LOX, ALOX12, AGL, RPL3L, ARX
Column: elife-86032-supp1.xlsx-Supplementary_file_1a-Unnamed_200

Genes (6): STRAP, RPS2, LOXL1, NUP35, ABCC3, GSX2
Column: elife-86032-supp1.xlsx-Supplementary_file_1a-Unnamed_201

Genes (6): LHFPL5, TAPT1, LOXL2, PNMT, DHRS7B, GNPDA2
Column: elife-86032-supp1.xlsx-Supplementary_file_1a-Unnamed_202

Genes (6): LOXL3, TASOR, ATP11C, PSMB6, GLB1L, INPP4B
Column: elife-86032-supp1.xlsx-Supplementary_file_1a-Unnamed_203

Genes (5): GYG1, TBX1, LOXL4, RPS11, PPARGC1A
Column: elife-86032-supp1.xlsx-Supplementary_file_1a-Unnamed_204

Genes (5): RPL13A, SC5D, TKT, LRP4, TBX5
Column: elife-86032-supp1.xlsx-Supplementary_file_1a-Unnamed_205

Genes (5): TCF21, LTBP1, NDST3, RPL11, OSBP
Column: elife-86032-supp1.xlsx-Supplementary_file_1a-Unnamed_206

Genes (5): PHKG1, CPT1A, LTBP2, AZIN2, TCF7L2
Column: elife-86032-supp1.xlsx-Supplementary_file_1a-Unnamed_207

Genes (5): APOA5, PRKACG, LTBP3, TCOF1, RPS8
Column: elife-86032-supp1.xlsx-Supplementary_file_1a-Unnamed_208

Genes (5): PTPMT1, LTBP4, ALDH1A1, PSMA5, TGFB1
Column: elife-86032-supp1.xlsx-Supplementary_file_1a-Unnamed_209

Genes (5): ALDH9A1, LUM, HGSNAT, TGFB1I1, PITPNM1
Column: elife-86032-supp1.xlsx-Supplementary_file_1a-Unnamed_210

Genes (5): MADCAM1, CHKA, TGFB2, OAZ3, FBP1
Column: elife-86032-supp1.xlsx-Supplementary_file_1a-Unnamed_211

Genes (5): TGFB3, PGM2L1, MVK, PYCR2, MATN1
Column: elife-86032-supp1.xlsx-Supplementary_file_1a-Unnamed_212

Genes (5): TGFBR1, CRYL1, RPS27A, MATN3, PTGES3
Column: elife-86032-supp1.xlsx-Supplementary_file_1a-Unnamed_213

Genes (5): NDST2, LIPT1, CYP27B1, MATN4, TGFBR2
Column: elife-86032-supp1.xlsx-Supplementary_file_1a-Unnamed_214

Genes (5): ACSS3, B4GALNT2, GADL1, TGFBR3, MFAP1
Column: elife-86032-supp1.xlsx-Supplementary_file_1a-Unnamed_215

Genes (5): RPL32, LALBA, TGFBR3L, MFAP2, LTA4H
Column: elife-86032-supp1.xlsx-Supplementary_file_1a-Unnamed_216

Genes (5): GLYCTK, MFAP3, AMT, TIAM1, ACAD10
Column: elife-86032-supp1.xlsx-Supplementary_file_1a-Unnamed_217

Genes (5): ENOPH1, CHST14, TMEM100, MFAP4, VDR
Column: elife-86032-supp1.xlsx-Supplementary_file_1a-Unnamed_218

Genes (5): PGM2, TRIM28, MFAP5, CHPT1, RPS3A
Column: elife-86032-supp1.xlsx-Supplementary_file_1a-Unnamed_219

Genes (5): LPCAT3, MMP1, TRIM62, RPL37, SDC2
Column: elife-86032-supp1.xlsx-Supplementary_file_1a-Unnamed_220

Genes (5): BHMT, TWIST1, DCXR, SLCO1B3, MMP10
Column: elife-86032-supp1.xlsx-Supplementary_file_1a-Unnamed_221

Genes (5): PSPH, MMP11, PPARD, USF3, UGP2
Column: elife-86032-supp1.xlsx-Supplementary_file_1a-Unnamed_222

Genes (5): CCNC, MMP12, RPL10, CSGALNACT2, VASN
Column: elife-86032-supp1.xlsx-Supplementary_file_1a-Unnamed_223

Genes (5): WNT10A, GUSB, MED23, MMP13, RPL7
Column: elife-86032-supp1.xlsx-Supplementary_file_1a-Unnamed_224

Genes (5): ACOT13, AUH, GLB1, WNT11, MMP14
Column: elife-86032-supp1.xlsx-Supplementary_file_1a-Unnamed_225

Genes (5): WNT16, FIG4, RPL7A, MMP15, UBB
Column: elife-86032-supp1.xlsx-Supplementary_file_1a-Unnamed_226

Genes (5): WNT2, GLUD1, FAM120B, B3GNT2, MMP16
Column: elife-86032-supp1.xlsx-Supplementary_file_1a-Unnamed_227

Genes (5): PFKFB3, MMP17, HMGCS1, PAOX, WNT4
Column: elife-86032-supp1.xlsx-Supplementary_file_1a-Unnamed_228

Genes (5): APIP, PGK2, MMP19, HMGCR, WNT5A
Column: elife-86032-supp1.xlsx-Supplementary_file_1a-Unnamed_229

Genes (5): WNT8A, MMP2, CERT1, RPS3, HAS2
Column: elife-86032-supp1.xlsx-Supplementary_file_1a-Unnamed_230

Genes (5): FAU, HS6ST2, WWTR1, ARSB, MMP20
Column: elife-86032-supp1.xlsx-Supplementary_file_1a-Unnamed_231

Genes (5): MMP24, FUT3, HNMT, SEC24A, ZNF703
Column: elife-86032-supp1.xlsx-Supplementary_file_1a-Unnamed_232

Genes (5): EHHADH, ZNF750, MMP25, DLAT, RBKS
Column: elife-86032-supp1.xlsx-Supplementary_file_1a-Unnamed_233

Genes (5): GZMB, IFNG, EOMES, CD226, KLRK1
Column: elife-86032-supp1.xlsx-Supplementary_file_1b-NK_cells_1

Genes (5): IL21, CD40LG, IFNG, TBX21, IL2
Column: elife-86032-supp1.xlsx-Supplementary_file_1b-Th1_cells_1

Genes (5): CHRM3, FURIN, IL23A, MOCOS, CA2
Column: elife-86032-supp1.xlsx-Supplementary_file_1b-Th17_cells_1

Genes (5): TNFRSF18, TNFRSF9, CD226, CD40LG, CD28
Column: elife-86032-supp1.xlsx-Supplementary_file_1b-T_cell_co_stimulation_1

Genes (5): PDGFRA, SOX6, CTNNB1, SOX9, LTBP3
Column: elife-86032-supp1.xlsx-Supplementary_file_1b-Mesenchymal_stem_cell_1

Genes (5): BMP4, LIF, GREM1, GATA3, CTNNB1
Column: elife-86032-supp1.xlsx-Supplementary_file_1b-Endothelium_1

Genes (10): IL6, KLRK1, VSIR, CXCL12, TNFSF4, NT5E, CD28, TNFRSF18, CD40LG, CXCR4
Column: elife-86032-supp1.xlsx-Supplementary_file_1b-Immunostimulator_1

Genes (5): CCR8, CXCR5, CXCR3, CCR4, CXCR4
Column: elife-86032-supp1.xlsx-Supplementary_file_1b-Chemokine_receptor_1

Genes (6): PPP2R1B, DDIT4, DAB2IP, LGALS9, INHBA, G0S2
Column: elife-86032-supp1.xlsx-Supplementary_file_1b-Apoptosis_1

Genes (6): PPP2R1B, GNAS, MARCKS, CHRM3, SLC2A1, PRKCA
Column: elife-86032-supp1.xlsx-Supplementary_file_1b-Energy_1

Genes (6): RRM2B, AK4, TYMP, NT5E, ADA, TXNRD1
Column: elife-86032-supp1.xlsx-Supplementary_file_1b-Nucleotide_1

Genes (335): KRT6A, EVA1C, COL17A1, TMPRSS3, IFITM1, ID1, ACAA2, GGH, DSG3, MLF1, PRAC1, TWSG1, TNNT1, BCAS1, GPX2, FGGY, MANSC1, CDHR1, SOCS6, TUBB2B, CPS1, GSDMB, CBR1, CDC42EP5, IFT172, ULBP2, KLHL24, SYBU, ACSL4, CREB3L1, AMN, CKB, RAC3, ERMP1, OXCT1, CADPS2, TRNP1, CCDC50, STEAP2, PTPRN2, ALDH1A1, TSPAN1, SLC25A22, PMAIP1, IGF2BP3, DAB2, PAPSS2, ATP2A3, DCBLD2, ANO9, VSNL1, USP18, PFN2, KCTD9, NDRG1, PARVB, CST6, SATB1, CLDN2, MUC12, AKR1B10, TSPAN13, ST6GALNAC1, TFF1, TSPO, TMT1B, SGK2, AGR3, SLC67A1, ANO1, HK2, PARM1, IFIH1, ADIRF, SGPP2, MYEOV, GDA, FOXA2, FECH, PSMB8, SLC26A3, APOBEC3B, MRPS21, TNFRSF10B, NELL2, PKIB, TRIM16, TNFSF9, GDF15, HERC6, SERINC5, GGT6, ERAP2, CEACAM7, STEAP1, TRIM5, SCRN1, DMKN, NR1I2, CYP2W1, SLCO3A1, CDKN1C, PCP4, PTGER2, THOC1, NMI, SP140L, LEMD1, CDA, MYC, DKK1, HLTF, SFTA2, TMEM176B, SYTL2, DYNLT3, RNF43, CTNNB1, KRT81, YAP1, HDHD2, GLCE, PJA1, SLC38A5, MUC2, PLCD3, DPP4, KLK6, STXBP1, PHGDH, AZGP1, BNIP3, SLC18B1, AOC1, KLK11, XBP1, MTMR11, TNFRSF19, ATP6V0C, ANXA9, SULT1A1, WFDC2, FGFR3, CXCL14, CYP4F3, ZNF121, SCML1, ALPK3, FKBP5, ZNF83, TCEAL8, PI3, OCLN, MIA, PRRG1, GOLT1A, AMIGO2, POLD4, NKD1, MUC5B, SLC7A6, SLC2A8, PLEKHG4, FKBP10, RBP1, OAS3, RTN2, FCGBP, HSBP1L1, PPP3CA, B3GALT5, TRIM15, ST6GALNAC2, CTSE, CHN2, HSD17B1, ARL14, WDR54, LEF1, S100A2, RHOBTB1, HS6ST2, PEG10, MNMIP1, GNG4, SOX2, HOXC10, GOLGA8A, SEC11C, LPIN1, PIAS3, MME, ENOSF1, TTC14, VIPR1, ERN2, KIF13A, MVP, SPIRE2, COXFA4L3, SMIM3, RGL2, FZD7, MBOAT2, CDCP1, EMB, CEBPA, KCNK1, BAMBI, TNFRSF11B, ITM2C, TFF2, ACOX2, PLEKHS1, CEMIP, ADA, HOXA5, AGR2, ARID3A, HOXB3, TJP1, GFPT1, CYP2J2, FUOM, FAM3B, LARP6, FOXD1, KLHL21, PRAP1, RPL22L1, SRPX2, IL2RG, RPS27L, LRP4, SMOC2, ST3GAL4, IFI27L2, DGAT2, CKMT2, BMP4, MINK1, PPL, LCN15, SCEL, FOXA1, LAMB1, PADI2, FXYD3, ALDH16A1, ABL2, GJB4, DDHD2, PPBP, KRT6B, CYP2S1, SATB2, FBXO6, TAP2, CES2, SLC16A4, CDHR5, PPDPF, KHK, PPFIBP1, VILL, LGR6, NQO2, ABCG2, BCAR3, PIWIL1, CEP15, MAGEA6, SP6, KDM7A, RAB38, ARHGAP4, ACE2, EPHB6, PHACTR3, HSF4, TFAP2A, PTK7, KIZ, FBXL16, GALNT6, TGFBI, PRKX, RNF128, PABPC1L, L3HYPDH, PCYOX1, RECQL, ABHD2, ERAP1, FAAH, NETO2, CFTR, CALB1, ETHE1, GPR35, AFAP1, GZMB, PCOLCE2, DST, AKR1C3, TBC1D2, LAMC2, SPAG1, SLC26A2, DDIT4, MAOA, CNNM4, FBXL15, KLF4, AOAH, DNMT3B, C19orf33, SMCHD1, TFF3, ASAP1, SPRR1B, ME2, NEIL2, PYGB, ESRP1, CD163L1, PTPN13, CBR3, CYP2B6, PTPRH, CXADR, ZG16B, CA12, GJB2, OLFM4
Column: elife-86032-supp3.xlsx-Supplementary_file_3a-Gene
Caption: a filtered gene set comprised of 335 CCCRC subtype-specific and cancer cell-intrinsic gene markers (**Supplementary file 3a**)  Clinical application of comprehensive characterization of colorectal cancer (CCCRC) classification system.(a) The 335 CCCRC subtype-specific and cancer cell-intrinsic gene markers used to construct the pre-clinical model. (b) The 71 human colorectal cancer cell lines grouped according to CCCRC classification system. (c) A total of 80 upregulated subtype-specific genes used to construct the CCCRC classifier. (d) The performance of the CCCRC classifier in the CRC-AFFY and the CRC-RNAseq cohort. Lists of 86 human metabolism-related signatures, 10 oncogenic signatures and terminally exhausted T cell signature. (e) Transcription factors and chromatin modifiers in colorectal cancer. (f) Publicly available CRC molecular classification systems. (g) The datasets used to reveal the therapy strategies for four CCCRC subtypes

Paper: PMC10238095 (part 2 of 3)
